Gene lists read by software from the paper's tables and supplementary files (Rummagene). Names were converted to human gene symbols, whatever the organism studied; row order is not kept.

Genes (2390): A1CF, AADAT, AANAT, ABCB9, ABCC1, ABCC2, ABCC4, ABCC5, ABCD2, ABCF3, ABCG8, ABLIM2, ACAD8, ACBD5, ACER1, ACIN1, ACKR1, ACKR5, ACOT9, ACOX2, ACP2, ACSBG1, ACSM2B, ACTA1, ACTL7A, ACTR3B, ACTR6, ACY3, ADAD1, ADAM20, ADAM21, ADAM32, ADAM8, ADAMTS10, ADAMTS14, ADAMTS15, ADAMTS16, ADAMTS18, ADAMTS19, ADAMTS4, ADAMTS6, ADAMTS8, ADAMTSL4, ADAMTSL5, ADARB2, ADCY10, ADCY2, ADCYAP1R1, ADGB, ADH7, ADIG, ADORA3, AEBP2, AFM, AFMID, AGAP4, AGAP9, AGBL1, AGR2, AGR3, AGRP, AHDC1, AHRR, AHSP, AKIP1, AKR1B10, AKR1E2, AKT1, ALDH16A1, ALDH18A1, ALDH1B1, ALDH3B2, ALK, ALOX12, ALOX5AP, ALX1, ALX3, ALX4, ALYREF, AMBP, AMELX, AMER2, AMHR2, ANGPTL2, ANGPTL6, ANKFN1, ANKLE1, ANKRD13A, ANKRD18A, ANKRD23, ANKRD31, ANKRD34A, ANKRD34C, ANKRD44, ANKRD49, ANKRD60, ANKRD65, ANKS6, ANO1, ANO10, ANO6, ANO7, ANP32D, ANPEP, ANTXR2, AP1AR, AP1M1, AP5M1, APC2, APIP, APOBEC1, APOBR, APOF, APOL5, AQP2, ARC, AREG, ARF5, ARHGAP10, ARHGAP12, ARHGAP22, ARHGAP27, ARHGAP44, ARHGEF1, ARHGEF16, ARHGEF3, ARHGEF38, ARHGEF5, ARL11, ARL14EP, ARL6, ARMC12, ARMC2, ARMC3, ARNT2, ARPC1B, ARPC4, ARR3, ARRB2, ARRDC2, ARSD, ARSJ, ART5, ASB11, ASB12, ASB14, ASB6, ASB8, ASGR1, ASIC2, ASMT, ASPHD1, ASTN2, ASXL3, ATAD3A, ATCAY, ATE1, ATF2, ATG16L2, ATG3, ATOH1, ATP10A, ATP2A1, ATP2B4, ATP4B, ATP6V0A4, ATP6V1E2, ATP8B3, ATP8B4, ATXN2, ATXN7L2, AWAT1, AXDND1, B3GALNT1, B3GALT2, B3GNT6, B4GALNT1, B9D2, BAALC, BAHD1, BANF2, BAX, BBS5, BBS7, BCAP31, BCL2A1, BCL9, BEND2, BEND4, BEND7, BEX2, BFSP2, BHLHE23, BIN2, BIRC6, BLK, BMF, BMP15, BMP8A, BMPR1B, BNIPL, BOLL, BPIFA3, BPIFC, BRAP, BRINP1, BRINP2, BRIX1, BROX, BRWD3, BTBD18, BTBD2, BTLA, BTN1A1, BUB1B, BYSL, C11orf16, C11orf42, C11orf97, C12orf56, C12orf76, C19orf81, C1QC, C1QTNF3, C1orf105, C1orf162, C1orf167, C1orf210, C1orf54, C2, C20orf141, C20orf144, C20orf173, C2CD2L, C2CD5, C3orf22, C3orf49, C3orf52, C5, C5orf22, C5orf34, C6orf118, C6orf163, C6orf52, C7orf33, C8A, C8B, C8G, C8orf33, C8orf74, C9orf152, C9orf43, CA1, CABLES1, CABP4, CABP5, CABP7, CABS1, CACNA1G, CACNG1, CACNG8, CADM3, CALCB, CALCR, CALCRL, CALHM1, CALHM3, CALML6, CALN1, CALY, CAMP, CAPN1, CAPN10, CAPN11, CAPN12, CAPN5, CAPN6, CAPS2, CARD6, CARTPT, CASKIN1, CASKIN2, CASP12, CASP5, CASP8, CASQ1, CASS4, CATSPERG, CBFA2T3, CBLN1, CBLN4, CBR1, CBX4, CC2D1B, CCDC107, CCDC112, CCDC121, CCDC141, CCDC144A, CCDC148, CCDC17, CCDC170, CCDC177, CCDC184, CCDC186, CCDC42, CCDC54, CCDC60, CCDC62, CCDC63, CCDC70, CCDC85A, CCDC86, CCDC87, CCDC88B, CCDC89, CCER1, CCK, CCL19, CCL23, CCL25, CCL28, CCL7, CCNK, CCNT1, CCPG1, CCR1, CCR3, CCR5, CCR8, CCT8, CCT8L2, CD101, CD160, CD177, CD1A, CD1D, CD226, CD24, CD27, CD28, CD300C, CD33, CD3G, CD53, CD5L, CD72, CD84, CD86, CD8B, CDC42BPA, CDC50B, CDCA3, CDH13, CDH20, CDH9, CDIN1, CDK15, CDKL1, CDKL2, CDKN1B, CDT1, CEL, CELSR1, CENPQ, CEP112, CEP120, CEP44, CEP97, CERCAM, CERK, CES3, CETN3, CFAP90, CFAP96, CFC1B, CFHR2, CFHR4, CFP, CFTR, CHAC1, CHADL, CHEK1, CHEK2, CHGA, CHMP7, CHN1, CHP1, CHRM1, CHRM5, CHRNA1, CHRNB1, CHRNG, CHST10, CHST11, CHST2, CIB3, CIMAP1C, CIMIP2A, CIMIP4, CIRSR, CKAP2L, CLCN6, CLDN10, CLDN16, CLDN20, CLDN4, CLDN9, CLDND2, CLEC10A, CLEC4D, CLIC2, CLNK, CLPS, CMIP, CMKLR2, CMTM1, CMTM2, CNDP2, CNGA1, CNGB1, CNIH3, CNKSR1, CNNM1, CNTD1, CNTFR, CNTN3, CNTRL, COG5, COL11A1, COL17A1, COL19A1, COL21A1, COL22A1, COL24A1, COL27A1, COL5A3, COL6A5, COL9A2, COL9A3, COLEC10, COMP, COPS4, CORT, COTL1, COX16, COX6B2, CP, CPA5, CPAMD8, CPAP, CPB2, CPEB3, CPNE5, CPO, CPSF1, CPSF4, CPSF6, CPVL, CR1L, CR2, CRADD, CRB2, CRB3, CRH, CRISP3, CRKL, CRTAC1, CRYBB3, CRYGD, CSF2RA, CSMD3, CSN2, CSN3, CSRP1, CST7, CST8, CT55, CTCFL, CTNNB1, CTNND2, CTNS, CTSS, CTSV, CTSZ, CTXN1, CUEDC1, CUX2, CWF19L1, CWH43, CXCL17, CXCL3, CXCR2, CXorf58, CYB561, CYB5D1, CYB5R2, CYLC1, CYP19A1, CYP24A1, CYP2B6, CYP2C8, CYP2C9, CYP39A1, CYP4A11, CYP8B1, CYSRT1, CYSTM1, CYTH1, CYTL1, DARS2, DBNDD1, DCAF12L1, DCAF12L2, DCHS2, DCLRE1A, DCLRE1B, DCTN2, DDC, DDI1, DDIT4, DDX10, DDX20, DDX41, DDX60, DEFA5, DEFB108B, DEFB121, DEFB129, DEGS2, DENND1A, DENND1C, DENND2D, DENND6B, DEPDC7, DGCR2, DGCR6L, DGKA, DGKG, DGKI, DGKK, DHCR24, DHH, DHRS2, DHX34, DHX35, DIAPH1, DIAPH3, DLEU7, DLG2, DLGAP2, DLGAP3, DLK1, DLX3, DMRT1, DMRTA1, DMRTA2, DNA2, DNAH11, DNAJB8, DNAJC16, DNAJC22, DNLZ, DNMT3B, DOC2A, DONSON, DPAGT1, DPPA2, DPY30, DPYSL4, DRAM2, DRAP1, DRAXIN, DRC2, DRD1, DRD3, DRD4, DSC3, DSCAM, DSG1, DSPP, DTX4, DUOX1, DUOX2, DUSP21, DUSP7, DUSP9, DYNLRB1, DYRK1A, EAPP, EDDM3B, EDN2, EDN3, EEIG1, EFCAB5, EFNA3, EFNB3, EGFR, EIF3I, EIF3M, EIF4E2, EIF4G2, ELAPOR1, ELAVL2, ELAVL3, ELF5, ELN, ELOVL2, EMX1, EN1, ENKUR, ENPP3, ENTREP2, EP400, EPB42, EPHA10, EPHA2, EPHA3, EPHA7, EPHX3, EPS8L1, ERCC6, ERCC6L, ERCC6L2, EREG, ERICH4, ERICH5, ERLN, ERMAP, ERMARD, ERP27, ERVH48-1, ERVMER34-1, ESPL1, ESRP1, ESX1, ESYT3, ETAA1, ETS1, ETV2, ETV4, EVA1A, EVI2B, EVPL, EVPLL, EXOC3L4, EXOC4, EXOC6B, EXT1, F7, FA2H, FAAH2, FADD, FAM124A, FAM163A, FAM167A, FAM178B, FAM181B, FAM184A, FAM187B, FAM194C, FAM222B, FAM227B, FAM229A, FAM32A, FAM3B, FAM47B, FAM53A, FAM76A, FAM76B, FAM9C, FANCD2, FARP2, FARSA, FAT2, FATE1, FAXC, FBP1, FBXL13, FBXL5, FBXL6, FBXL8, FBXO15, FBXO39, FBXO46, FBXW12, FBXW7, FBXW8, FCAR, FCER1G, FCER2, FCGBP, FCGR2A, FCGR3B, FCN1, FCRL1, FDXACB1, FEN1, FERMT1, FERMT3, FGA, FGF10, FGF16, FGF17, FGF23, FGF5, FGF8, FGFBP1, FHDC1, FHIP1B, FIG4, FIGLA, FIP1L1, FKBP10, FKRP, FLI1, FLRT1, FMN2, FNDC3A, FNDC7, FNIP1, FOLR3, FOXA3, FOXD1, FOXH1, FOXL2, FOXM1, FOXQ1, FOXR1, FOXR2, FPR2, FPR3, FREM1, FREY1, FRMD7, FRZB, FSCB, FSHB, FSHR, FUT1, GAB3, GADL1, GAL, GALE, GALNT10, GALNT14, GALNT15, GALNT16, GAPT, GARIN1A, GARIN2, GARIN6, GAS2, GAS2L2, GATA5, GATAD2B, GBF1, GCC1, GCFC2, GCG, GCGR, GCKR, GDA, GDF15, GDF2, GDF3, GDF5, GDI1, GFI1, GFM2, GFRA4, GGN, GGT1, GID4, GIT1, GJB2, GJB3, GJB4, GJD4, GK3, GKN2, GLIPR1L1, GLIPR2, GLIS1, GLOD4, GLOD5, GLRA1, GLUD1, GML, GMNC, GNA15, GNAI2, GNAT1, GNAZ, GNG13, GNL3, GNL3L, GNRHR, GP1BA, GP2, GP6, GPHA2, GPHB5, GPM6A, GPR101, GPR132, GPR143, GPR156, GPR158, GPR15LG, GPR171, GPR26, GPR32, GPR34, GPR35, GPR52, GPR61, GPR63, GPR78, GPRC5A, GPX2, GRAMD1A, GRB14, GRB7, GREP1, GRIA1, GRID2, GRIK3, GRIK4, GRIN3B, GRK7, GRM3, GRM4, GRM5, GRP, GRPR, GRTP1, GSDMC, GSDMD, GSTA1, GSX2, GTF2H4, GTF2I, GTF2IRD2B, GTPBP3, GUCA2A, GUCA2B, GUCY2C, GZMB, GZMH, HAAO, HABP2, HAND2, HAO1, HAPLN2, HARBI1, HAT1, HAUS3, HAVCR1, HAVCR2, HCK, HCN3, HCN4, HCRT, HCST, HDAC4, HDAC6, HDAC7, HDC, HDX, HELB, HERC5, HERPUD1, HES2, HES7, HESX1, HEXIM2, HFM1, HGFAC, HGH1, HINFP, HLA-DMB, HLA-DPB1, HLA-DQB2, HLA-DRA, HMGB2, HMGB4, HMGCLL1, HOMER2, HORMAD2, HOXA10, HOXA4, HOXA7, HOXB1, HOXB13, HOXB3, HOXC10, HOXC13, HOXD1, HOXD11, HOXD4, HPN, HPS5, HS3ST4, HSBP1L1, HSD17B3, HSD3B1, HSD3B7, HSH2D, HSPA4L, HTN1, HTR1E, HTR1F, HTR2B, HTR2C, HTRA4, HUNK, HUS1B, HYAL4, HYDIN, ICAM5, ICOS, IDI2, IER3, IFI27L1, IFNA10, IFNA17, IFNA7, IFNA8, IFNB1, IFNGR2, IFNL1, IFNL2, IFNW1, IFT25, IFT38, IFT70A, IGFALS, IGFBP6, IGFLR1, IGLL1, IGLL5, IGSF9, IHH, IKBKB, IL10, IL11, IL12A, IL12RB2, IL13, IL17A, IL18, IL18RAP, IL1R1, IL1R2, IL1RAPL2, IL2, IL20, IL20RB, IL21R, IL22, IL22RA1, IL24, IL27, IL36G, IL36RN, IL38, IL40, IL4I1, IL5, IL5RA, IL6R, ILDR1, ILDR2, ILF2, ILKAP, IMPA2, INHA, INO80B, INSL4, INSRR, IPMK, IPO11, IPO4, IPO8, IQCE, IRF8, IRGQ, IRS4, IRX4, ISL2, ISM2, ISOC2, ISX, ITFG1, ITGAL, ITGAX, ITGB2, ITGB8, ITIH2, ITIH4, ITK, IVL, IZUMO2, JAM3, JUND, KANSL2, KASH5, KAT2A, KBTBD4, KCMF1, KCNA1, KCNA2, KCNA4, KCNA6, KCNAB1, KCNB1, KCNB2, KCNC2, KCND1, KCND3, KCNE1, KCNG1, KCNH8, KCNIP3, KCNJ10, KCNJ9, KCNK10, KCNK12, KCNK13, KCNK17, KCNK6, KCNK7, KCNN4, KCNS1, KCTD4, KCTD6, KDELR3, KDM3A, KEL, KHDRBS3, KHSRP, KIAA0319, KIAA0753, KIAA0930, KIAA1143, KIAA1328, KIAA1549, KIAA1586, KIAA1614, KIF13B, KIF20B, KIF26A, KIF2C, KIFC1, KIR2DL3, KIR3DL1, KIR3DL3, KIRREL2, KIRREL3, KISS1, KITLG, KLF17, KLF5, KLF8, KLHDC1, KLHDC7A, KLHL17, KLHL26, KLHL29, KLHL8, KLK10, KLK15, KLK7, KLLN, KLRC3, KLRD1, KLRG1, KMO, KMT2B, KNCN, KPLCE, KPNA5, KRABD2, KREMEN2, KRT16, KRT18, KRT20, KRT27, KRT33B, KRT37, KRT38, KRT40, KRT5, KRT6A, KRT6B, KRT7, KRT77, KRT79, KRT80, KRT85, KRTAP1-1, KRTAP1-5, KRTAP13-1, KRTAP3-1, KRTAP4-1, KRTAP4-12, KRTAP4-2, KRTAP4-5, KRTAP4-8, KRTAP5-2, KRTAP8-1, KRTAP9-4, KRTAP9-8, KRTCAP2, LAIR2, LALBA, LAMB4, LAPTM4A, LBH, LBP, LCA5L, LCE1B, LCE1E, LCE2B, LCMT2, LCN12, LCN6, LCN8, LCT, LDHAL6A, LEAP2, LENEP, LENG1, LEPR, LGI3, LGR6, LHFPL4, LHX5, LILRA1, LILRA6, LILRB2, LILRB5, LIM2, LIMK1, LIN54, LIN9, LIPE, LIPH, LIX1L, LMAN1, LMOD3, LMX1A, LNX1, LOC100129098, LONRF3, LPAR4, LPCAT4, LPO, LRFN1, LRG1, LRIF1, LRP2, LRRC27, LRRC3, LRRC34, LRRC39, LRRC4, LRRC52, LRRC55, LRRC59, LRRC66, LRRC71, LRRC72, LRRC73, LRRCC1, LRRK2, LRRN2, LST1, LTC4S, LUM, LUZP2, LUZP4, LY6K, LY9, LYG1, LYG2, LYN, LYPD3, LYPD5, LYPD6B, LYVE1, LYZL1, MAGEA1, MAGEA12, MAGEB3, MAGEB4, MAGEC2, MAGEL2, MAGOHB, MANSC1, MAP10, MAP3K7CL, MAPK15, MAPK8IP1, MARCO, MARK3, MASP2, MAST1, MAT2B, MATK, MATN1, MATN4, MBD3L1, MBLAC1, MBTPS2, MC2R, MC3R, MC4R, MC5R, MCHR2, MCMBP, MCOLN1, MCTS1, MDK, MEDAG, MEF2C, MEGF11, MEIG1, MEIS1, MEPE, METAP1D, METTL15, METTL18, MEX3B, MFAP4, MFSD2A, MFSD6L, MFSD8, MGAT4C, MICAL2, MICU2, MIDN, MIER3, MIF, MINK1, MIPOL1, MITD1, MIXL1, MKS1, MLC1, MLLT3, MLNR, MMAA, MMP10, MMP24, MMP25, MMP26, MNMIP1, MOB3A, MOGAT3, MON1A, MOS, MPHOSPH6, MREG, MRGPRX1, MRGPRX4, MRM1, MROH1, MROH2A, MRPL18, MRPL44, MRPL50, MRPS9, MRTO4, MS4A12, MS4A3, MS4A5, MS4A6A, MS4A8, MSANTD1, MSH3, MSL2, MSS51, MST1, MT4, MTF1, MTG2, MTMR12, MTRF1, MTX3, MUC13, MUC15, MUC17, MYEOV, MYF6, MYH1, MYH15, MYH2, MYH4, MYH7, MYLK4, MYO15A, MYO5B, MYO7A, MYOD1, MYOG, MZT1, NAA38, NAALADL2, NADK2, NAF1, NAIF1, NAIP, NANOS2, NBEA, NCF1, NCF2, NCOA5, NDE1, NDST3, NDUFAF1, NDUFAF7, NEB, NEBL, NECAP1, NEDD1, NEDD4, NEFH, NEFM, NEIL2, NEK10, NEK8, NEURL3, NEUROD1, NEUROD6, NFATC3, NFE2L3, NFIC, NFKB1, NFS1, NGB, NGFR, NHERF2, NHLH1, NHSL3, NICN1, NIT1, NKAIN1, NKAIN3, NKD2, NKPD1, NLGN2, NLRP14, NLRP9, NOBOX, NOS2, NOTUM, NOX1, NOX3, NOX5, NPC2, NPHS2, NPTX1, NPTX2, NPTXR, NPVF, NPY5R, NR0B1, NR2E1, NR3C2, NRG3, NRGN, NRL, NSDHL, NSF, NSG1, NSRP1, NSUN7, NT5C1A, NTF3, NTN3, NTNG1, NUDCD2, NUDT10, NUDT9, NUP107, NUP37, NXF3, NXPE4, NXT2, NYAP1, OBP2B, OCM2, ODAD2, ODAM, ODC1, ODF2, ODF4, OGT, OLFM2, OLIG3, OMP, ONECUT1, OOEP, OOSP2, OPN5, OPRD1, OPTC, OR10A3, OR10A5, OR10J1, OR11A1, OR2B3, OR2F2, OR2K2, OR2S2, OR3A2, OR4D2, OR51B2, OR51B4, OR51B6, OR51E1, OR51M1, OR52A1, OR5P2, OR5V1, OR6B1, OR7A17, OR7A5, OR7C1, OR8D1, OR8G1, ORC1, ORM1, OSBP2, OSBPL11, OSBPL2, OTC, OTOF, OTOGL, OTUB2, OVGP1, OVOL3, OXT, P2RY1, P2RY10, P2RY2, P2RY4, P2RY6, P4HA3, PABPC5, PABPN1, PACS1, PADI2, PAEP, PAGE5, PAMR1, PAQR4, PARP3, PATE2, PAX1, PAX2, PAX9, PBLD, PCBP3, PCDH1, PCDH19, PCDHA2, PCDHB1, PCDHB11, PCDHB12, PCDHB9, PCDHGA10, PCDHGA8, PCDHGB6, PCDHGC3, PCED1A, PCED1B, PCID2, PCLO, PCSK1N, PDAP1, PDCD7, PDE6A, PDILT, PDPN, PDZD4, PDZD9, PEX1, PEX11G, PEX13, PFDN1, PGAM1, PGAM5, PGAP2, PGBDF, PGK2, PGLYRP1, PGLYRP3, PGLYRP4, PHAF1, PHF12, PHF21B, PHF8, PHGR1, PHKA1, PHKG2, PHLPP2, PHOSPHO1, PHOX2B, PHRF1, PHTF2, PHYHIPL, PIBF1, PID1, PIGC, PIH1D1, PIK3C2G, PIK3CB, PIK3R2, PIK3R6, PILRA, PIM2, PIM3, PIP4K2A, PIP5K1B, PIRT, PITPNA, PITX3, PIWIL1, PKD2L1, PKD2L2, PKIB, PKM, PKMYT1, PLA2G1B, PLA2G2C, PLA2G3, PLA2G4D, PLA2G7, PLAC8, PLAC8L1, PLAGL2, PLCB3, PLCD4, PLCG1, PLD2, PLD4, PLEKHA4, PLEKHA5, PLEKHB1, PLEKHG4, PLEKHH3, PLGRKT, PLIN3, PLXNC1, PMCH, PNKD, PNLDC1, PNLIPRP1, PNLIPRP2, POC5, PODXL2, POLQ, POLR2D, POLR3A, POLR3D, POLR3E, POLR3F, POLR3GL, POM121L12, PON1, PON2, POP1, POU2AF3, POU2F1, POU3F1, POU3F4, POU4F2, POU5F1B, PPFIA2, PPFIBP1, PPIL1, PPL, PPM1L, PPP1R13L, PPP1R16B, PPP1R1B, PPP1R35, PPP2R2B, PPP4C, PPP6R3, PRAMEF12, PRDM13, PRDM7, PRDM9, PREX1, PRG2, PRG3, PRICKLE2, PRIM2, PRIMPOL, PRKAB1, PRKG1, PRKG2, PRKX, PRLHR, PRM2, PROCR, PROK1, PROK2, PROKR2, PROSER3, PRPF39, PRPS1, PRPS1L1, PRR15, PRR15L, PRR16, PRR19, PRR32, PRR7, PRRX1, PRSS21, PRSS22, PRSS27, PRSS53, PRSS55, PRSS8, PRX, PSG1, PSG11, PSG3, PSMA8, PSMD6, PSORS1C1, PSORS1C2, PSTPIP1, PSTPIP2, PTBP2, PTCH2, PTGDR, PTGR2, PTK6, PTN, PTPRA, PTPRR, PVALB, PXT1, PYCARD, PYDC1, PYGO1, QPCTL, QRFPR, R3HCC1L, R3HDM1, RAB11FIP5, RAB25, RAB26, RAB36, RAB37, RAB39A, RAB40A, RAB40AL, RAB5B, RAB6A, RAB8A, RABIF, RAD54B, RAD9A, RAET1E, RALYL, RAP1GAP, RAPGEFL1, RAPSN, RASGEF1C, RASGRP3, RASGRP4, RASSF7, RBBP9, RBKS, RBM11, RBM24, RBMXL2, RBP2, RBP3, RCVRN, RD3, RDH8, RDM1, RDX, RECQL, REDIC1, REG1A, REG1B, REG3G, RELT, REM2, RERGL, REST, RETN, RFC1, RFFL, RFPL2, RFTN2, RFX6, RGL3, RGS10, RGS13, RGS18, RGS6, RGS8, RGS9, RGS9BP, RHO, RHOXF1, RIBC2, RIMKLA, RIMS2, RIOK2, RIPPLY1, RIPPLY3, RIT2, RLBP1, RLN1, RNASEL, RNF103, RNF122, RNF128, RNF182, RNF186, RNF212B, RNF215, RNF26, RNF34, RNF38, RNF39, RNF6, ROPN1L, ROR2, RORB, RP1L1, RPAP1, RPF1, RPGRIP1, RPGRIP1L, RPH3A, RPL10L, RPL3L, RPLP2, RPP30, RPRD1B, RPRM, RPS6KA6, RPTN, RPUSD2, RRAGC, RRP9, RSAD2, RSBN1L, RSPH9, RSPO4, RTEL1, RTN4R, RTN4RL2, RTP1, RUSF1, RWDD3, RXFP1, RYR1, RYR3, S100A12, S100A2, S100A3, S100A4, S100A8, S100A9, S100Z, SACK1A, SACK1B, SACK1H, SAFB, SAG, SANBR, SBSN, SBSPON, SC5D, SCAND3, SCARB1, SCARF1, SCART1, SCGB2A1, SCIMP, SCN10A, SCN3B, SCN4A, SCN7A, SCN9A, SCNN1A, SCPEP1, SCRIB, SCTR, SCUBE2, SCUBE3, SDR16C5, SDS, SELL, SEMA3D, SEMA3E, SEMA4C, SEMA6C, SENP7, SERPINA1, SERPINA2, SERPINA6, SERPINA7, SERPINB7, SERPINB9, SERTAD3, SEZ6L2, SF3B2, SFI1, SFR1, SFTPB, SFTPD, SGK2, SH2D1B, SH2D2A, SH2D3A, SH2D4B, SH3BP5L, SH3RF3, SHB, SHISA2, SHISA9, SHOX, SHROOM3, SIDT1, SIGLEC15, SIGLEC16, SIGLEC7, SIGLEC8, SIGLECL1, SIM1, SIRPB2, SIRT4, SIX2, SIX3, SKIC3, SLAMF8, SLC10A1, SLC10A2, SLC12A1, SLC12A5, SLC13A2, SLC13A4, SLC15A1, SLC17A2, SLC17A6, SLC18A1, SLC18A2, SLC1A4, SLC1A6, SLC22A16, SLC23A3, SLC24A2, SLC25A10, SLC25A2, SLC25A41, SLC25A42, SLC25A44, SLC25A48, SLC26A6, SLC27A4, SLC27A6, SLC2A2, SLC2A8, SLC30A8, SLC32A1, SLC34A2, SLC35D4, SLC35F2, SLC35G3, SLC37A2, SLC38A5, SLC39A3, SLC39A6, SLC3A1, SLC45A3, SLC46A2, SLC47A1, SLC4A1, SLC4A4, SLC4A8, SLC51A, SLC51B, SLC52A1, SLC5A2, SLC6A12, SLC6A17, SLC6A6, SLC6A7, SLC7A11, SLC7A3, SLC7A4, SLC8A1, SLC8A3, SLC9A3, SLC9A8, SLC9A9, SLCO1A2, SLCO1B3, SLIT1, SLITRK2, SLITRK3, SMAP2, SMC1B, SMCP, SMCR8, SMG9, SMIM10, SMIM12, SMIM43, SMKR1, SMLR1, SMPD2, SMPDL3B, SMTNL2, SMYD5, SNAI3, SNAPC2, SNCB, SNN, SNPH, SNRNP40, SNRNP70, SNX12, SNX22, SNX7, SOAT2, SOCS2, SORCS1, SOSTDC1, SOX1, SOX14, SOX8, SP7, SPACA1, SPACA3, SPACA7, SPAG16, SPAG17, SPAG4, SPATA1, SPATA12, SPATA16, SPATA2L, SPATA3, SPATA31F1, SPATA32, SPATA4, SPATA45, SPATA9, SPATS1, SPDYE2, SPG7, SPHK1, SPI1, SPINK13, SPINT1, SPO11, SPP2, SPRN, SPRR3, SPTBN2, SPTSSB, SPX, SRD5A2, SRGAP2, SRRM5, SRXN1, SRY, SSH2, SSTR4, SSTR5, SSUH2, SSX1, ST8SIA5, STAG3, STAMBP, STAR, STBD1, STEAP1B, STK3, STK36, STOML3, STPG2, STRIP2, STRN4, STT3A, STX1A, STXBP4, STXBP6, STYK1, STYX, SUGCT, SULT1C2, SULT2A1, SUN3, SUPT16H, SUPT3H, SUSD3, SYCE1, SYCE1L, SYDE2, SYMPK, SYN3, SYNE3, SYNPO2L, SYT2, SYT6, SYTL1, SYTL5, TAAR2, TAAR5, TAAR8, TAF12, TAF1L, TAF4B, TAF7L, TAS2R3, TAS2R40, TAS2R5, TAS2R50, TAS2R9, TASP1, TATDN2, TATDN3, TBC1D22B, TBC1D28, TBC1D30, TBCK, TBK1, TBKBP1, TBL1Y, TBR1, TBX21, TBX6, TBXAS1, TCF19, TCN2, TCTN1, TCTN2, TDG, TDP1, TDRP, TEDDM1, TEKT3, TESK2, TESPA1, TEX101, TEX12, TEX13B, TEX19, TEX261, TFAP2E, TFDP3, TFIP11, TGIF2LY, TGM1, THAP6, THAP9, THEM6, THOC5, THOC6, THPO, TICRR, TIFAB, TIMM8A, TLL2, TLX1, TLX3, TM4SF20, TM4SF4, TM4SF5, TMCO2, TMED6, TMEM102, TMEM107, TMEM114, TMEM115, TMEM125, TMEM130, TMEM132B, TMEM132E, TMEM150B, TMEM151A, TMEM170B, TMEM178A, TMEM184C, TMEM198, TMEM207, TMEM212, TMEM213, TMEM220, TMEM229B, TMEM255A, TMEM40, TMEM44, TMEM53, TMEM61, TMEM63C, TMEM79, TMEM95, TMIE, TMIGD2, TMPRSS11B, TMPRSS11D, TMPRSS11E, TNF, TNFAIP2, TNFRSF12A, TNFRSF18, TNFRSF19, TNFRSF4, TNFRSF8, TNFRSF9, TNFSF14, TNK1, TNNC2, TNP1, TNPO3, TNR, TOP1MT, TOP3A, TOP3B, TOX, TP53AIP1, TPBGL, TPD52L3, TPSD1, TRAF1, TREH, TREM1, TRH, TRHR, TRIM26, TRIM46, TRIM50, TRIM51, TRIM72, TRIML1, TRIML2, TRMT10A, TRMT44, TRNP1, TRPC3, TRPM2, TRPM5, TRPM8, TRPV2, TRPV5, TRRAP, TSACC, TSC22D3, TSC22D4, TSHB, TSNARE1, TSNAXIP1, TSPAN1, TSPAN13, TSPAN15, TSPAN5, TSSK1B, TSSK4, TTC13, TTC17, TTC22, TTC36, TTI1, TTLL1, TTLL11, TTLL2, TTPA, TUBD1, TUFT1, TUNAR, TUT1, TXK, TXNDC11, TYROBP, TYRP1, UBA1, UBE2C, UBE2NL, UBE3D, UBN1, UBP1, UBQLN3, UBTF, UBXN1, UCN, UCP1, ULBP1, UMOD, UNC45B, UNC5CL, UNC79, UPK1A, UPP2, UROC1, USB1, USH1G, USP18, USP22, USP28, USP29, USP43, USP44, VANGL2, VARS2, VAV3, VCX2, VENTX, VGLL2, VILL, VIP, VN1R1, VNN2, VPS4A, VPS52, VPS8, VSIG1, VSIG2, VWC2, WDR12, WDR25, WDR36, WDR4, WDR64, WDR7, WDR87, WFDC10B, WFDC12, WFDC13, WFDC2, WFDC5, WFDC9, WFIKKN2, WIF1, WNK4, WNT10A, WNT11, WNT2, WNT4, WNT8A, WNT8B, WNT9B, WRAP73, XAB2, XAGE2, XCL1, XCR1, XG, XPO5, XPO6, XRCC2, YPEL4, ZACN, ZAP70, ZAR1, ZBED1, ZBTB14, ZBTB18, ZBTB32, ZBTB39, ZBTB45, ZBTB49, ZBTB8B, ZC2HC1B, ZC3H11D, ZC3H18, ZC3H7A, ZC4H2, ZCCHC12, ZCCHC13, ZCCHC18, ZCCHC9, ZCWPW2, ZDBF2, ZDHHC17, ZDHHC22, ZDHHC23, ZFAT, ZFP1, ZFP30, ZFP36L2, ZHX1-C8orf76, ZIC3, ZIC5, ZKSCAN7, ZMIZ1, ZMYM1, ZMYM6, ZNF112, ZNF124, ZNF143, ZNF154, ZNF155, ZNF165, ZNF19, ZNF215, ZNF219, ZNF22, ZNF233, ZNF239, ZNF257, ZNF280A, ZNF283, ZNF287, ZNF296, ZNF319, ZNF354B, ZNF365, ZNF366, ZNF394, ZNF41, ZNF423, ZNF43, ZNF441, ZNF461, ZNF468, ZNF469, ZNF470, ZNF473, ZNF474, ZNF483, ZNF485, ZNF488, ZNF492, ZNF501, ZNF513, ZNF516, ZNF526, ZNF529, ZNF532, ZNF546, ZNF547, ZNF554, ZNF556, ZNF557, ZNF560, ZNF565, ZNF567, ZNF57, ZNF572, ZNF581, ZNF593, ZNF596, ZNF609, ZNF610, ZNF615, ZNF626, ZNF629, ZNF660, ZNF671, ZNF677, ZNF684, ZNF701, ZNF711, ZNF717, ZNF740, ZNF780B, ZNF782, ZNF787, ZNF813, ZNF823, ZNF84, ZNF891, ZNF90, ZNF92, ZP1, ZP4, ZPBP, ZPBP2, ZSCAN29, ZSWIM2, ZXDA, ZYG11A
Column: 12933_2024_2545_MOESM6_ESM.xlsx-Sheet1-Unnamed_3

Genes (891): ABCC4, ACP2, ACSBG1, ACTR3B, ADAM32, ADAM8, ADAMTS16, ADAMTS19, ADAMTS8, ADORA3, AEBP2, AGRP, AHRR, AKIP1, AKR1B10, AKT1, ALDH16A1, ALDH18A1, ALOX12, ALOX5AP, ALX1, ALYREF, ANGPTL2, ANGPTL6, ANKRD13A, ANKRD23, ANKRD34A, ANKRD60, ANO10, ANPEP, ANTXR2, AP1AR, AP1M1, APOBR, APOL5, ARF5, ARHGAP10, ARHGAP44, ARHGEF1, ARHGEF16, ARHGEF3, ARL11, ARNT2, ARPC1B, ARPC4, ARRB2, ARSJ, ASB11, ASGR1, ASMT, ASPHD1, ASTN2, ASXL3, ATE1, ATF2, ATG16L2, ATP2B4, ATP6V0A4, ATXN2, ATXN7L2, B3GNT6, B4GALNT1, B9D2, BAHD1, BCAP31, BCL9, BEND7, BEX2, BFSP2, BHLHE23, BMP15, BMP8A, BMPR1B, BOLL, BPIFA3, BRIX1, BTBD18, BTLA, BTN1A1, BUB1B, BYSL, C12orf76, C1QC, C1QTNF3, C1orf105, C1orf162, C1orf167, C1orf210, C2, C20orf141, C3orf49, C5, C6orf118, C8A, C8G, C9orf152, C9orf43, CABP7, CACNA1G, CACNG8, CALHM1, CAMP, CAPN11, CAPN12, CAPN5, CAPN6, CARTPT, CASKIN1, CASKIN2, CASP12, CASP8, CATSPERG, CCDC141, CCDC17, CCDC170, CCDC177, CCDC186, CCDC62, CCDC85A, CCDC86, CCDC87, CCER1, CCL19, CCL23, CCL28, CCL7, CCR1, CCR5, CCR8, CD101, CD1A, CD27, CD28, CD33, CD53, CD72, CD84, CDH13, CDIN1, CDKL2, CEL, CENPQ, CEP97, CERCAM, CES3, CFAP90, CFAP96, CFTR, CHEK1, CHGA, CHRNB1, CHST11, CIMAP1C, CIMIP2A, CIRSR, CLDN16, CLEC10A, CLNK, CLPS, CMKLR2, CMTM2, CNIH3, CNTFR, CNTN3, COG5, COL11A1, COL19A1, COL21A1, COL27A1, COMP, CORT, COTL1, COX16, COX6B2, CP, CPAMD8, CPAP, CPEB3, CPNE5, CPO, CPSF1, CPSF4, CPVL, CR1L, CRADD, CRB3, CRH, CRKL, CRTAC1, CRYBB3, CSF2RA, CSN2, CSN3, CST8, CTNNB1, CTNND2, CTNS, CTSS, CTSV, CTSZ, CXCL3, CXCR2, CYB561, CYB5D1, CYB5R2, CYLC1, CYP2B6, CYP4A11, CYP8B1, CYSRT1, CYTH1, DCLRE1A, DDC, DDI1, DDIT4, DDX10, DDX41, DDX60, DEGS2, DENND1A, DENND2D, DGCR2, DGKI, DHRS2, DLG2, DLGAP2, DLGAP3, DLK1, DLX3, DMRTA1, DOC2A, DPYSL4, DRAP1, DSCAM, DSPP, DUOX2, DYRK1A, EDDM3B, EFCAB5, EFNB3, EGFR, EIF3I, EIF4E2, EIF4G2, ELAVL3, EN1, ENPP3, EPHA10, EREG, ERMAP, ERP27, ESRP1, ETAA1, ETS1, ETV4, EVI2B, EVPLL, EXOC3L4, FA2H, FAM124A, FAM167A, FAM178B, FAM181B, FAM184A, FAM3B, FANCD2, FARP2, FARSA, FBXL13, FBXL5, FBXL6, FBXL8, FBXO39, FBXW12, FBXW8, FCAR, FCER1G, FCGBP, FCGR2A, FCGR3B, FCN1, FERMT1, FGF5, FGFBP1, FHDC1, FIP1L1, FMN2, FOLR3, FOXD1, FOXH1, FOXR1, FPR2, FPR3, FREM1, FRZB, FSCB, FSHR, FUT1, GALNT15, GALNT16, GAPT, GAS2, GAS2L2, GBF1, GCC1, GCG, GCKR, GDF2, GDF5, GFRA4, GGN, GID4, GIT1, GK3, GLIPR1L1, GLIPR2, GLIS1, GNA15, GNG13, GNL3, GNL3L, GP1BA, GP2, GPHA2, GPR101, GPR158, GPR15LG, GPR32, GPR34, GPX2, GRB14, GRB7, GRIA1, GRIN3B, GRM4, GRM5, GRPR, GSTA1, GSX2, GUCA2A, GZMB, HAAO, HAO1, HAPLN2, HARBI1, HAVCR1, HAVCR2, HCRT, HCST, HDAC4, HDC, HELB, HERC5, HES2, HEXIM2, HLA-DPB1, HLA-DRA, HMGCLL1, HOXB1, HOXB3, HOXD1, HOXD11, HPN, HS3ST4, HSPA4L, HTR1E, HTR2B, HTRA4, HYAL4, HYDIN, IFNB1, IFNGR2, IGFALS, IGFLR1, IGLL1, IKBKB, IL12RB2, IL18RAP, IL1R1, IL1R2, IL1RAPL2, IL20, IL20RB, IL21R, IL22, IL24, IL27, IL36G, IL36RN, IL40, ILKAP, IPO8, IRF8, ISM2, ISX, ITGAL, ITGAX, ITGB2, ITK, JAM3, KANSL2, KCNA1, KCNA4, KCNB2, KCNJ9, KCNK13, KCNK6, KCNS1, KDELR3, KDM3A, KHSRP, KIAA0753, KIAA1614, KIF20B, KIF26A, KIR3DL3, KIRREL3, KISS1, KLF5, KLF8, KLHDC1, KLHDC7A, KLK7, KLRD1, KNCN, KPLCE, KREMEN2, KRT37, KRT38, KRT40, KRT6B, KRT79, KRTAP13-1, KRTAP4-1, KRTAP4-5, KRTAP5-2, LALBA, LAPTM4A, LBH, LCA5L, LCE1E, LCN8, LENEP, LEPR, LGI3, LGR6, LILRB2, LILRB5, LIM2, LIMK1, LIPE, LIX1L, LRFN1, LRG1, LRRC52, LRRC55, LRRC73, LRRN2, LST1, LUZP2, LY6K, LYN, LYPD3, MAGEL2, MAGOHB, MAPK15, MARK3, MASP2, MAT2B, MATN1, MBD3L1, MBLAC1, MCHR2, MCOLN1, MCTS1, MEF2C, MEIG1, MEPE, MFSD2A, MFSD6L, MFSD8, MGAT4C, MICU2, MIF, MLC1, MLLT3, MLNR, MMAA, MMP24, MMP25, MOGAT3, MREG, MRGPRX1, MRM1, MROH1, MRTO4, MS4A6A, MS4A8, MSH3, MSS51, MTMR12, MTX3, MYEOV, MYH7, MYLK4, MYOD1, NAA38, NAF1, NAIF1, NAIP, NCF1, NCOA5, NDUFAF1, NEB, NECAP1, NEURL3, NEUROD1, NEUROD6, NFATC3, NHLH1, NKD2, NKPD1, NLRP9, NOS2, NOTUM, NOX1, NPC2, NPHS2, NPTXR, NR3C2, NSDHL, NSG1, NSRP1, NSUN7, NTN3, NXT2, NYAP1, OBP2B, ODAD2, ODF2, OMP, OOEP, OPTC, OR2B3, OR2F2, OR3A2, OR4D2, OR51B6, OR51M1, OR5P2, OR7A5, ORM1, OSBPL11, OSBPL2, OTOF, OTOGL, OVGP1, OVOL3, P2RY10, P2RY2, P2RY4, P4HA3, PACS1, PAEP, PAMR1, PARP3, PATE2, PBLD, PCDHA2, PCDHB11, PCDHB12, PCDHGA10, PDE6A, PGAP2, PGLYRP4, PHKA1, PHLPP2, PID1, PIK3CB, PIM2, PIP4K2A, PITX3, PKD2L1, PKD2L2, PKIB, PKMYT1, PLA2G2C, PLA2G7, PLAC8, PLCD4, PLEKHA4, PLEKHB1, PLEKHH3, POLQ, POLR2D, POLR3D, POLR3F, POM121L12, PON2, POU3F4, PPFIA2, PPIL1, PPL, PPM1L, PPP4C, PRAMEF12, PRDM13, PRDM9, PREX1, PRG2, PRG3, PRKAB1, PRKX, PRLHR, PROK1, PRR15, PRR15L, PRR32, PRSS22, PRSS27, PRSS53, PRX, PSG1, PSORS1C2, PSTPIP2, PTGDR, PTK6, PTPRA, PXT1, PYCARD, RAB39A, RAB6A, RAB8A, RALYL, RASGEF1C, RBBP9, RBKS, RBP2, RCVRN, RECQL, REG3G, REM2, RGS10, RGS6, RGS9, RGS9BP, RIBC2, RIMKLA, RLN1, RNASEL, RNF122, RNF128, RNF186, RNF39, ROPN1L, ROR2, RORB, RPF1, RPGRIP1L, RPL3L, RPRM, RSBN1L, RSPH9, RTEL1, RTN4R, RXFP1, S100A12, S100A2, S100A4, S100Z, SANBR, SBSN, SCAND3, SCARF1, SCN4A, SCNN1A, SCPEP1, SCTR, SCUBE2, SELL, SEMA3D, SEMA3E, SEMA4C, SERPINA1, SERPINA7, SERPINB7, SFI1, SH2D4B, SH3BP5L, SH3RF3, SHB, SIDT1, SIGLEC15, SIGLEC7, SIGLECL1, SIRPB2, SLAMF8, SLC12A5, SLC13A2, SLC1A4, SLC25A42, SLC27A4, SLC27A6, SLC2A8, SLC34A2, SLC35D4, SLC39A3, SLC39A6, SLC45A3, SLC47A1, SLC4A1, SLC4A4, SLC52A1, SLC5A2, SLC6A17, SLC6A6, SLC6A7, SLC7A11, SLC8A1, SLC9A8, SLC9A9, SLCO1A2, SLITRK2, SLITRK3, SMAP2, SMC1B, SMCP, SMIM12, SMKR1, SMPD2, SMPDL3B, SMTNL2, SMYD5, SNAI3, SNAPC2, SNCB, SNPH, SNRNP70, SNX22, SOCS2, SORCS1, SOSTDC1, SOX8, SPACA3, SPACA7, SPATA4, SPATA45, SPATS1, SPG7, SPI1, SPINT1, SRD5A2, SRRM5, SSTR4, SSTR5, SSUH2, ST8SIA5, STAMBP, STAR, STBD1, STPG2, STRIP2, STX1A, STXBP6, STYK1, SULT1C2, SUPT16H, SUPT3H, SYCE1L, SYDE2, SYT2, SYTL5, TAAR5, TAF4B, TAS2R3, TBL1Y, TBX6, TCN2, TCTN2, TDG, TDP1, TDRP, TEDDM1, TEKT3, TESK2, TESPA1, TEX13B, TEX261, THEM6, TLL2, TLX3, TM4SF4, TM4SF5, TMEM114, TMEM132B, TMEM150B, TMEM170B, TMEM178A, TMEM184C, TMEM198, TMEM212, TMEM229B, TMEM40, TMEM53, TMEM79, TMEM95, TMPRSS11B, TNFRSF4, TNFRSF8, TNPO3, TOX, TP53AIP1, TPBGL, TPD52L3, TREM1, TRHR, TRIM46, TRMT44, TRNP1, TRPM2, TRPM8, TRPV5, TSACC, TSC22D3, TSNARE1, TSPAN13, TSPAN15, TSPAN5, TTC13, TTC36, TTLL11, TUBD1, TUFT1, TUT1, TXNDC11, TYROBP, TYRP1, UBE2NL, UBQLN3, USH1G, USP22, VAV3, VCX2, VENTX, VILL, VNN2, VPS8, VSIG1, WDR4, WDR7, WDR87, WFDC12, WFDC13, WIF1, WNT4, WRAP73, XCR1, XG, XPO5, YPEL4, ZACN, ZBTB39, ZBTB8B, ZC3H7A, ZCCHC18, ZFP1, ZFP36L2, ZIC5, ZNF124, ZNF19, ZNF22, ZNF280A, ZNF319, ZNF354B, ZNF365, ZNF366, ZNF461, ZNF485, ZNF513, ZNF529, ZNF546, ZNF554, ZNF556, ZNF57, ZNF660, ZNF677, ZNF684, ZNF717, ZNF740, ZNF84, ZP4
Column: 12933_2024_2545_MOESM6_ESM.xlsx-Sheet1-Unnamed_8

Genes (123): ACTR3B, AKIP1, AKT1, ALDH18A1, ANTXR2, AP1AR, AP1M1, ARL11, ARPC4, ASB11, ATG16L2, BAHD1, C12orf76, CCDC141, CD72, CDIN1, COL11A1, COL19A1, COL21A1, CRADD, CRKL, CTNNB1, CTNS, CXCR2, DDIT4, DDX41, DGKI, DMRTA1, DPYSL4, DRAP1, EIF3I, FARP2, FARSA, FBXL6, FCGR3B, FCN1, FOLR3, FPR2, FRZB, GALNT15, GID4, GNL3L, GZMB, HARBI1, HERC5, HYAL4, IFNGR2, IKBKB, IL18RAP, IL1R2, IL1RAPL2, IL21R, ILKAP, ITGAX, JAM3, KDELR3, KLRD1, LBH, LGI3, LIX1L, LST1, MCOLN1, MLLT3, MMAA, MMP25, MREG, MRM1, MROH1, MTMR12, OSBPL11, OSBPL2, P2RY2, PGAP2, PID1, PKIB, PLEKHH3, POLR2D, POLR3D, POLR3F, PPP4C, RECQL, RGS10, RIMKLA, ROPN1L, S100A12, SCARF1, SERPINA1, SH3BP5L, SH3RF3, SIRPB2, SLC27A4, SLC2A8, SLC8A1, SNCB, SOCS2, SOX8, SSTR5, ST8SIA5, STBD1, STPG2, SUPT16H, SUPT3H, TAF4B, TAS2R3, TDP1, TESK2, TEX261, THEM6, TNPO3, TRPM2, TSC22D3, TSPAN5, TUBD1, TUT1, UBQLN3, VPS8, WRAP73, XCR1, ZNF124, ZNF22, ZNF485, ZNF684, ZNF740
Column: 12933_2024_2545_MOESM8_ESM.xlsx-Sheet1-Supplemental_Table_6_133_DEGs_with_synchronous_expression_trends_in_both_AF_and_obesity_patients

Paper: PMC11662704
